Gene lists read by software from the paper's tables and supplementary files (Rummagene). Names were converted to human gene symbols, whatever the organism studied; row order is not kept.

Genes (6): XPO7, IPO11, XPO1, IPO13, TNPO2, KPNB1
Column: 41419_2020_3101_MOESM3_ESM.docx-0-Gene_name
Caption: Table1

Paper: PMC7575581
